Paper: PMC9540958
Source: Rummagene, which extracts columns of genes from supplementary tables. Genes are given as human symbols even where the study used another organism, and not in the table's order.

Column: AIAN-25-601.nxml--SCA_type
Caption: domains found affected in various studies in different SCA types have been mentioned in **Table 1**  SCA studies on cognition with the domains affected and their correlationsSCA1SCA2SCA3SCAs1, 2 and 3SCA6SCA1, 2, 3 and 6SCA12SCA17
Genes (5): ATXN1, ATXN3, CACNA1A, PPP2R2B, TBP
